Paper: PMC10821885
Gene lists read by software from the paper's tables and supplementary files (Rummagene). Names were converted to human gene symbols, whatever the organism studied; row order is not kept.

Column: 41598_2024_Article_52824.nxml-Table_2-Antigen
Genes (6): CD74, GFRA1, ITGA6, KIT, PTPRC, THY1
